Gene lists read by software from the paper's tables and supplementary files (Rummagene). Names were converted to human gene symbols, whatever the organism studied; row order is not kept.

Genes (15): A2ML1, CLDN10, CLDN6, CXCL1, CXCL5, DSG1, FDCSP, FOXG1, HOXD13, NCAN, PRDM13, PRSS33, RLBP1, ROS1, SERPINB4
Column: fonc-11-628027.nxml--Unnamed_0
Caption: the former section, we found that a group of mRNAs are significantly correlated with LINC004**6**  Predicted miRNAs that are potentially interacting with LINC00460 and some coexpressed mRNAsTRIML2FOSL1CSF2IFNKWNT7ACDACALB1DEFB103AKRTAP11-1FERMT1

Genes (11): CALB1, CDA, CSF2, DEFB103A, FOSL1, IFNK, IL1A, KRTAP11-1, PRR9, TRIML2, WNT7A
Column: fonc-11-628027.nxml--Gene_symbol

Genes (10): CALB1, CDA, CSF2, DEFB103A, FERMT1, FOSL1, IFNK, KRTAP11-1, TRIML2, WNT7A
Column: fonc-11-628027.nxml--mRNA

Paper: PMC8074675
